Paper: PMC9097351
Source: Rummagene, which extracts columns of genes from supplementary tables. Genes are given as human symbols even where the study used another organism, and not in the table's order.

Column: 12916_2022_2373_MOESM2_ESM.xlsx-Table_S2-Table_S2_Epithelial_and_Mesenchymal_Gene_lists
Caption: We purchased a chemical screening library composed of 16**2**  Additional file 2: Table S1. Information of 162 chemicals. Table S2. Epithelial and Mesenchymal Gene lists. Table S3. Primers in this study. Table S4. Primary antibodies. Table S5. Genetic annotation of cell lines in this study. Table S6. Average ExcessHSA scores of all compounds. Table S7. Genetic annotation of PDX models
Genes (166): BSPRY, LCN2, INAVA, KRT18, KRT8, CD46, ANXA9, ANK3, AQP3, RHOD, CAMK2N1, ARHGEF5, VAMP8, TACSTD2, OAS1, ITGB4, CDS1, XBP1, COMT, TMPRSS4, SYNGR2, EXPH5, OCLN, S100P, MYO1D, EPHA1, ARAP2, BIK, SDC1, LSR, MALL, C1orf116, LAD1, NHERF1, CYB561, GALNT3, B3GNT3, SCNN1A, IL20RA, FOXA1, TOX3, LY75, TRIM31, RABGAP1L, KRT19, CEACAM1, TGFA, SSH3, EVPL, RAB25, MPZL2, MST1R, MAPK13, ARHGDIB, ATP2C2, CDH1, CDH3, DTX4, ADIRF, CKMT1A, MYH14, ERMP1, ERBB3, VGLL1, SHANK2, FBP1, POF1B, ADAP1, AGR2, KCNK1, UGT1A1, IRF6, SLPI, EPS8L1, CLDN4, MANSC1, TSPAN13, TJP2, AREG, EHF, EPS8L2, RAB11FIP1, F11R, ALDH3B2, CEACAM6, OVOL2, SLC37A1, KRT7, ELMO3, TOB1, ZNF165, ERBB2, RBM47, ESRP2, AP1M2, TSPAN15, ICA1, ANXA4, PLS1, MAP7, RAB20, ESRP1, CTSH, SORL1, TNFSF13, KRT15, MYO6, BLNK, DENND2D, PTK6, MGST2, DSP, HPGD, ARHGAP8, KLF5, CAPN1, PPFIBP2, PKP3, MISP, ADGRG1, SFN, CBLC, ALOX5, TTC39A, PLXNB2, S100A14, TMPRSS2, SH2D3A, TSPAN1, SPINT2, CDC50B, PYCARD, PPL, CLDN7, LLGL2, ITGB6, DDR1, HES1, SCEL, PGCKA1, ST14, PRSS8, SPINT1, FXYD3, ATP1B1, DSC2, GPX2, EPN3, FA2H, ELF3, GRB7, KLK6, MTUS1, MYO5C, CYP4F3, GRHL2, SERINC5, ABCC3, IL1RN, HNMT, SH3YL1, EPCAM, CNKSR1, PERP, STAP2, JUP

Column: 12916_2022_2373_MOESM2_ESM.xlsx-Table_S2-Unnamed_1
Genes (48): SERPINE1, SOBP, SH2B3, ZEB1, TRPC1, SRPX, CHN1, PMP22, EMP3, LOXL2, SPARC, MYL9, POGLUT2, TMEFF1, FAM216A, POPDC3, MAP1B, TPM2, GJA1, AP1S2, ETV1, SOAT1, GFPT2, SACS, BAG2, MXRA7, DENND5A, TGFB1I1, LGALS1, AKAP12, FHL1, FERMT2, CAVIN1, RECK, LHFPL6, VIM, MSN, TMEM158, AXL, GLYR1, CEP170, TUBA1A, P3H1, ANK2, TUBB6, CALD1, FSTL1, COL5A2

Column: 12916_2022_2373_MOESM2_ESM.xlsx-Table_S5-Unnamed_1
Genes (15): TGFBR2, CDK6, CDKN2A, YAP1, CCND1, NOTCH1, SMAD4, TP53, NFE2L2, AKT1, MYC, FAT1, FBXW7, PIK3CA, HRAS

Column: 12916_2022_2373_MOESM2_ESM.xlsx-Table_S5-Unnamed_11
Genes (8): CDKN2A, TP53, NOTCH1, SMAD4, PIK3CA, HRAS, FAT1, FBXW7

Column: 12916_2022_2373_MOESM2_ESM.xlsx-Table_S7-Table_S7_Genetic_annotation_of_PDX_models_in_this_study
Genes (14): SMAD4, YAP1, CCND1, RB1, FBXW7, NFE2L2, FAT1, CDK6, NOTCH1, TP53, TGFBR2, MYC, CDKN2A, PIK3CA

Column: 12916_2022_2373_MOESM2_ESM.xlsx-Table_S7-Unnamed_11
Genes (5): TGFBR2, TP53, CDKN2A, FBXW7, NOTCH1
